Source: Rummagene, which extracts columns of genes from supplementary tables. Genes are given as human symbols even where the study used another organism, and not in the table's order.

Genes (1387): A2M, ABAT, ABCD3, ABCE1, ABHD10, ABHD11, ABHD14A-ACY1, ABHD14B, ACAA1, ACAA2, ACAD11, ACAD8, ACAD9, ACADM, ACADS, ACADSB, ACAN, ACAT1, ACIN1, ACO1, ACO2, ACOT1, ACOT7, ACOX1, ACP1, ACSF2, ACSL1, ACSL4, ACSM2A, ACSM2B, ACSM3, ACSS1, ACSS2, ACTB, ACTC1, ACTG1, ACTN1, ACTN4, ACTR1A, ACTR2, ACTR3, ADD3, ADH5, ADH6, ADPRH, ADPRHL1, ADSS1, AGMAT, AGRN, AGT, AGXT2, AHCY, AHNAK, AHSA1, AHSG, AIF1L, AIFM1, AIMP2, AK2, AK3, AKAP8, AKR1A1, AKR1C3, AKR7A2, AKR7A3, ALAD, ALB, ALDH18A1, ALDH1A1, ALDH1A2, ALDH1B1, ALDH1L1, ALDH2, ALDH3A2, ALDH4A1, ALDH5A1, ALDH6A1, ALDH7A1, ALDH8A1, ALDH9A1, ALDOA, ALDOB, ALOX12, ALOX12B, AMACR, AMBP, AMN, ANG, ANGPTL6, ANK3, ANPEP, ANTXR1, ANXA1, ANXA11, ANXA2, ANXA4, ANXA5, ANXA6, ANXA7, AOX1, AP1B1, AP1G1, AP1M1, AP2A1, AP2A2, AP2B1, AP2M1, AP2S1, AP3B1, AP3D1, APC2, APCS, APOA1, APOA4, APOC3, APOD, APOE, APOH, APOL2, APRT, AQP1, ARF3, ARF4, ARF5, ARF6, ARG1, ARHGAP1, ARHGAP35, ARHGDIA, ARL1, ARL2, ARL8B, ARPC1B, ARPC3, ARPC4, ASAH1, ASPDH, ASPN, ASS1, ATAD3A, ATG4D, ATG5, ATP1A1, ATP1B1, ATP2A2, ATP5F1A, ATP5F1B, ATP5F1C, ATP5F1D, ATP5ME, ATP5MF-PTCD1, ATP5MG, ATP5MK, ATP5PB, ATP5PD, ATP5PO, ATP6AP1, ATP6AP2, ATP6V0A1, ATP6V0A4, ATP6V0C, ATP6V0D1, ATP6V0D2, ATP6V1A, ATP6V1B1, ATP6V1B2, ATP6V1C1, ATP6V1D, ATP6V1E1, ATP6V1F, ATP6V1G1, ATP6V1H, AZGP1, AZU1, B2M, BAG2, BAIAP2, BANF1, BBOX1, BCAM, BCAP31, BCKDHB, BCKDK, BCO1, BDH2, BGN, BHMT, BHMT2, BKGD, BLMH, BLVRB, BMS1, BPHL, BPNT1, BST1, BST2, C1QB, C1QBP, C1QTNF5, C3, C4B, C4BPA, C5, C6, C7, C8A, C8B, C8G, C9, CA2, CA4, CAB39L, CACNA2D1, CALB1, CALM2, CALR, CAMK2D, CAMK2G, CAND1, CANX, CAP1, CAPG, CAPN1, CAPN2, CAPNS1, CAPZA1, CAPZA2, CAPZB, CARM1, CASP12, CASP14, CAT, CAV1, CAV2, CBR4, CCDC85A, CCT2, CCT3, CCT4, CCT5, CCT6A, CCT7, CCT8, CD14, CD47, CD55, CD59, CD63, CD74, CD81, CD9, CDC42, CDH1, CDH13, CDH16, CEACAM7, CEBPB, CES2, CETN2, CFD, CFH, CFHR1, CFHR2, CFHR5, CFL1, CFP, CGN, CGNL1, CHCHD3, CHDH, CHMP1A, CHMP2A, CHMP2B, CHMP4A, CHMP4B, CHMP5, CHST13, CISD1, CKAP4, CKB, CLEC18B, CLIC1, CLIC4, CLIC5, CLINT1, CLPX, CLTA, CLTC, CLU, CLYBL, CMA1, CMBL, CMPK1, CNDP2, CNN1, CNP, COASY, COL11A2, COL12A1, COL14A1, COL15A1, COL16A1, COL18A1, COL1A1, COL1A2, COL3A1, COL4A1, COL4A2, COL4A3, COL4A4, COL4A5, COL4A6, COL5A1, COL5A2, COL5A3, COL6A1, COL6A2, COL6A3, COL7A1, COMT, COMTD1, COPA, COPB1, COPG2, COQ9, COTL1, COX4I1, COX5A, COX5B, COX6B1, COX6C, COX7A1, COX7A2, COXFA4, CPA3, CPM, CPT2, CRAT, CROCC, CRTAC1, CRYL1, CRYM, CRYZ, CS, CSF2RB, CSNK1A1, CSNK2A1, CSNK2A2, CSNK2B, CSRP1, CSRP2, CST3, CSTB, CTNNA1, CTNNB1, CTNND1, CTR9, CTSA, CTSC, CTSD, CTSG, CTSZ, CUBN, CUTA, CXCL12, CXCL14, CYB5A, CYB5R1, CYB5R3, CYC1, CYP19A1, CYP27A1, DAB2, DAO, DARS1, DARS2, DBN1, DBNL, DBT, DCD, DCN, DCXR, DDC, DDOST, DDT, DDX1, DDX17, DDX39A, DDX39B, DDX3X, DDX5, DECR1, DECR2, DEK, DHRS4L2, DHX15, DHX9, DKC1, DLAT, DLD, DLST, DMGDH, DNAH1, DNAJA1, DNAJA2, DNAJA3, DNAJB1, DNAJB6, DNAJB9, DNAJC11, DNM1, DNM2, DNPEP, DPEP1, DPT, DPYSL2, DSC1, DSG1, DSP, DSTN, DTYMK, DUSP16, DUSP23, DYNC1H1, DYNC1LI2, DYNLL2, EARS2, ECH1, ECHDC1, ECHDC3, ECHS1, ECI1, ECI2, ECM1, EEF1A1, EEF1G, EEF2, EFEMP1, EFHD1, EFR3A, EFTUD2, EGF, EHD1, EHD2, EHD3, EHD4, EHHADH, EIF3L, EIF4A1, EIF4A2, EIF4A3, EIF4E3, EIF4G1, EIF5A, EIF6, ELANE, EMD, EMILIN1, EMP3, EMX1, ENO1, ENPEP, EPB41L1, EPB41L2, EPB41L3, EPB41L5, EPHX2, EPN3, EPRS1, EPS8L2, ERCC6, ERH, ERLIN2, ERP44, ESYT1, ETFA, ETFB, ETFDH, EWSR1, EXOC3L2, EYA3, EZR, F13A1, F9, FABP1, FABP5, FAM117B, FARP1, FASTK, FASTKD4, FASTKD5, FBL, FBLIM1, FBLN1, FBLN2, FBLN5, FBN1, FBP1, FBXO21, FCN2, FECH, FERMT2, FGA, FGB, FGF2, FGG, FH, FHL1, FHL2, FKBP5, FLG, FLG2, FLII, FLNA, FLNB, FLOT1, FLOT2, FLT1, FN1, FN3K, FRAS1, FREM2, FTCD, FTL, FXYD2, GAL3ST1, GALK1, GAPDH, GAR1, GATM, GC, GDI2, GFM1, GGACT, GGH, GIMAP1, GLIPR2, GLRX, GLRX5, GLS, GLUD1, GLYAT, GLYATL1, GLYCTK, GMFB, GNA11, GNAI1, GNAI2, GNAI3, GNAS, GNB1, GNB2, GNG12, GNPDA1, GOLGA2, GOLGA3, GOT2, GPD1, GPD2, GPI, GPR157, GPX1, GPX3, GPX4, GRB2, GRHPR, GSDMA, GSN, GSR, GSTA1, GSTK1, GSTM3, GSTP1, GTF2I, GTPBP4, GYS1, H1-0, H1-10, H1-4, H1-5, H2AC20, H2AC21, H2AC25, H2AZ2, H2BC1, H2BC12, H3-7, HACL2, HADH, HADHA, HADHB, HAO2, HARS2, HBB, HDAC1, HDHD3, HELZ2, HERC1, HIBADH, HIBCH, HINT1, HINT2, HKDC1, HLA-A, HLA-B, HLA-C, HLA-DPA1, HLA-DRA, HLA-DRB1, HMGB2, HMGCL, HMGCS2, HNRNPA0, HNRNPA1, HNRNPA2B1, HNRNPA3, HNRNPC, HNRNPD, HNRNPF, HNRNPH1, HNRNPH2, HNRNPH3, HNRNPK, HNRNPL, HNRNPM, HNRNPR, HNRNPU, HNRNPUL1, HOGA1, HP1BP3, HPR, HPX, HRG, HRNR, HSD11B2, HSD17B10, HSD17B12, HSD17B4, HSD17B8, HSDL2, HSP90AA1, HSP90AB1, HSP90B1, HSPA12A, HSPA12B, HSPA1B, HSPA4, HSPA5, HSPA8, HSPA9, HSPB1, HSPD1, HSPE1, HSPG2, HTRA1, HYOU1, IARS2, IBA57, IDH2, IDH3A, IDH3G, IFITM3, IGFBP7, IL22RA1, ILF2, ILK, IMMT, INHBC, INHBE, IQGAP1, IQGAP2, ISOC2, IST1, ITCH, ITGA1, ITGA3, ITGA8, ITGAV, ITGAX, ITGB1, ITIH1, ITIH4, ITIH5, ITM2B, JCHAIN, JUP, KANK1, KCNH4, KCTD12, KHDRBS1, KHK, KIF1B, KIF5B, KNG1, KPLCE, KPNB1, KPRP, KRAS, KRT1, KRT10, KRT13, KRT14, KRT16, KRT17, KRT18, KRT19, KRT2, KRT31, KRT33B, KRT34, KRT4, KRT5, KRT6A, KRT6B, KRT6C, KRT7, KRT73, KRT77, KRT78, KRT8, KRT80, KRT85, KRT86, KRT9, L2HGDH, LACTB, LACTB2, LAMA1, LAMA2, LAMA3, LAMA4, LAMA5, LAMB1, LAMB2, LAMC1, LAMTOR3, LAMTOR5, LANCL1, LANCL2, LAP3, LARS1, LAT, LBP, LCN1, LDHA, LDHB, LDHD, LEMD2, LENG9, LGALS1, LGALS2, LGALS3, LGALS3BP, LGALS8, LIMS2, LIPC, LMAN2, LMNA, LMNB1, LMNB2, LMO7, LONP1, LRBA, LRIG1, LRP2, LRPPRC, LRRC45, LRRC47, LRRC59, LTF, LUC7L3, LUM, LYPLA1, LYZ, MACROD1, MACROH2A1, MACROH2A2, MAGI1, MAGI2, MAGOH, MAL2, MAMDC2, MAOA, MAOB, MAPK1, MASP2, MAT2A, MATN2, MATR3, MBD1, MCCC1, MCCC2, MCU, MDH1, MDH2, MECP2, MFAP2, MFAP4, MFAP5, MFGE8, MFSD8, MGP, MGST3, MICOS13, MIF, MMAA, MME, MMRN2, MMUT, MOGS, MPC2, MPO, MPRIP, MPST, MRGPRF, MRPL22, MRPL43, MRPL44, MRPS14, MRPS16, MRPS21, MRPS25, MRPS27, MRPS9, MSN, MSRA, MT-ATP6, MT-ATP8, MT-CO2, MT-ND5, MTARC2, MTCH1, MTCH2, MTHFD1, MTIF2, MUC1, MUC19, MVP, MXD3, MYADM, MYC, MYEF2, MYH10, MYH11, MYH14, MYH9, MYL12A, MYL3, MYL6, MYL6B, MYL9, MYO18A, MYO1B, MYO1C, MYO1D, MYO1E, MYO6, MYO7B, NAPSA, NARS1, NAT8, NCCRP1, NCKAP1, NCOA5, NDRG1, NDUFA10, NDUFA13, NDUFA2, NDUFA5, NDUFA6, NDUFA8, NDUFA9, NDUFAB1, NDUFB1, NDUFB10, NDUFB7, NDUFB9, NDUFS1, NDUFS2, NDUFS3, NDUFS4, NDUFS5, NDUFS6, NDUFS7, NDUFS8, NDUFV1, NDUFV2, NEDD4, NEK7, NES, NEUROG3, NFIA, NHERF1, NHERF2, NID1, NID2, NIPSNAP1, NIPSNAP2, NNT, NONO, NOP58, NPHS2, NPM1, NPNT, NR2F2, NRF1, NSF, NTN4, NUBPL, NUCLEOLIN, NUDT16L1, NUMA1, NUP210, OAF, OAT, OCIAD2, ODF2, OGDH, OGDHL, OGN, OLFML1, OPA1, ORM2, OSBP, OSBP2, OXSR1, P4HB, PACSIN2, PAH, PAPLN, PARP1, PARP6, PARVA, PBLD, PC, PCBP1, PCBP2, PCCA, PCCB, PCK1, PCK2, PCMT1, PDCD6, PDCD6IP, PDHA1, PDHB, PDIA3, PDIA6, PDLIM5, PDZK1, PEBP1, PECR, PEPD, PERP, PFKL, PFKM, PFN1, PFN2, PGK1, PGLYRP2, PHB1, PHB2, PHGDH, PICALM, PIGN, PIGR, PIP, PIPOX, PKLR, PKM, PKP1, PLA2G2A, PLEC, PLEKHA4, PLG, PLIN2, PLS1, PLS3, PML, PMPCB, PMVK, PNN, PNP, PODXL, POF1B, POLDIP2, POSTN, PPA1, PPA2, PPFIBP2, PPIA, PPIB, PPP1CB, PPP2R1B, PPP2R2A, PRDX1, PRDX2, PRDX3, PRDX5, PRDX6, PRELP, PRG2, PRG3, PRKAA1, PRKAB1, PRKAG1, PRKCA, PRKDC, PRODH, PRODH2, PRPF19, PRPF40A, PRPF6, PRPF8, PRSS1, PRSS23, PRSS3, PSAP, PSMA4, PSMA5, PSMA6, PSMB2, PSMC3, PSMC6, PSMD11, PSMD12, PSMD13, PSME1, PSME2, PTBP1, PTCD3, PTGDS, PTGES2, PTGES3, PURA, PXDN, QDPR, RAB10, RAB11A, RAB14, RAB15, RAB18, RAB1A, RAB21, RAB28, RAB2A, RAB5B, RAB5C, RAB7A, RAC1, RACK1, RALB, RALGPS1, RAN, RAP1A, RAP1B, RARS1, RBM12B, RBM39, RBMX, RBMY1A1, RBP4, RDX, RHOA, RHOC, RNASE3, RNASE4, RNF44, RNH1, RNPS1, RPL10, RPL10A, RPL11, RPL12, RPL13, RPL13A, RPL14, RPL15, RPL17, RPL18, RPL18A, RPL23, RPL23A, RPL24, RPL27, RPL27A, RPL28, RPL3, RPL30, RPL31, RPL32, RPL34, RPL35, RPL35A, RPL36, RPL4, RPL5, RPL6, RPL7, RPL7A, RPL7L1, RPL8, RPL9, RPLP0, RPLP1, RPLP2, RPN1, RPN2, RPS10, RPS11, RPS12, RPS13, RPS14, RPS15A, RPS16, RPS18, RPS19, RPS2, RPS20, RPS23, RPS24, RPS25, RPS27A, RPS27L, RPS28, RPS29, RPS3, RPS3A, RPS4X, RPS5, RPS6, RPS7, RPS8, RPS9, RRAS, RRAS2, RSL1D1, RSL24D1, RSU1, RTCA, RTN4, RUVBL1, RUVBL2, S100A11, S100A16, S100A8, S100A9, SAA1, SAA2, SAFB2, SAMM50, SAP18, SAR1A, SARDH, SAT2, SAXO6, SBSPON, SCP2, SDC1, SDCBP, SDHA, SDHB, SDR39U1, SEC13, SEC23A, SEC24C, SEMA3B, SEPSECS, SEPTIN11, SEPTIN2, SEPTIN7, SERPINA1, SERPINA3, SERPINA4, SERPINA5, SERPINB12, SERPINB3, SERPINC1, SERPINF1, SERPINF2, SERPING1, SERPINH1, SERPINI2, SETD5, SF3B1, SFPQ, SFXN1, SFXN2, SHMT1, SHMT2, SIRT3, SLC12A1, SLC25A1, SLC25A11, SLC25A13, SLC25A3, SLC25A4, SLC25A5, SLC25A6, SLC27A2, SLC3A2, SLC44A2, SLC4A4, SLIRP, SLIT1, SLK, SMARCA5, SMC1A, SMC3, SNRNP200, SNRPB, SNRPD3, SNRPE, SNRPG, SNTB2, SNX1, SNX12, SNX3, SNX5, SOD2, SOD3, SPP2, SPR, SPRR1B, SPRR2D, SPRYD4, SPTAN1, SPTBN1, SPTBN2, SRGAP2, SRI, SRP14, SRSF1, SRSF10, SRSF2, SRSF3, SRSF6, SRSF7, SSBP1, SSR4, STAT3, STOM, STOML2, STOML3, STRN3, SUB1, SUCLA2, SUCLG1, SUCLG2, SUGP2, SULT1C2, SUN1, SUN2, SUPT5H, SURF4, SWI5, SYNE2, SYNJ2BP, SYPL1, TACO1, TAF15, TAF9, TAGLN, TAGLN2, TALDO1, TARDBP, TCP1, TECR, TEFM, TF, TFAM, TGFB1I1, TGFBI, TGM1, TGM2, TGM3, THEM6, THNSL1, THSD4, THY1, TIAL1, TIMM44, TIMP3, TINAG, TINAGL1, TJP1, TK2, TKT, TLN1, TMEM109, TMEM205, TMEM43, TMLHE, TMOD3, TMT1A, TNC, TNPO1, TNRC18, TNS1, TOMM40, TOP1, TOP2B, TPI1, TPM1, TPM2, TPM3, TPM4, TPP1, TPT1, TRA2A, TRA2B, TRAP1, TRIM25, TRIM28, TRIP6, TSFM, TSPAN9, TST, TTC38, TTR, TUBA1A, TUBA1C, TUBA4A, TUBAL3, TUBB, TUBB2A, TUBB2B, TUBB3, TUBB4A, TUBB4B, TUFM, TXLNA, TXN, TXNDC17, TXNDC2, U2AF2, UBA1, UBE2D3, UBE2L3, UBE2N, UBE2V2, UCHL1, UGDH, UGP2, UGT1A9, UGT2B7, UMOD, UQCR10, UQCRB, UQCRC1, UQCRC2, UQCRFS1, URM1, UTRN, VAMP2, VARS1, VAT1, VCAN, VCL, VCP, VDAC1, VDAC2, VDAC3, VIL1, VIM, VPS35, VPS4B, VTN, VWA1, VWA8, VWF, XPC, XPNPEP2, XPO1, XRCC5, XRCC6, YES1, YWHAB, YWHAE, YWHAG, YWHAH, YWHAQ, YWHAZ, YY1, ZBTB20, ZC3HAV1, ZG16B
Column: elife-73486-supp6.xlsx-Glom_ECM_fraction_all-Gene
Caption: compartments and identified 71 BM proteins in the glomerulus, and 61 in the tubulointerstitium (**Supplementary file 6**)  Human adult kidney glomerular and tubulointerstitial proteome and matrix proteins

Genes (2396): A1BG, A2M, AAAS, AASS, ABAT, ABCB1, ABCB10, ABCB11, ABCB7, ABCB8, ABCC1, ABCC4, ABCD3, ABHD10, ABHD11, ABHD12, ABHD14A-ACY1, ABHD14B, ABHD16A, ABHD6, ABI2, ABI3BP, ACAA1, ACAA2, ACAD11, ACAD8, ACAD9, ACADM, ACADS, ACADSB, ACADVL, ACAT1, ACBD3, ACBD5, ACE, ACE2, ACIN1, ACLY, ACO1, ACO2, ACOT1, ACOT13, ACOT7, ACOT9, ACOX1, ACOX2, ACOX3, ACP2, ACP3, ACSF2, ACSL1, ACSL3, ACSL4, ACSL5, ACSM2A, ACSM2B, ACSM3, ACSS1, ACSS3, ACTA2, ACTB, ACTG1, ACTN1, ACTN4, ACTR1A, ACTR2, ACTR3, ADAM10, ADAM15, ADAM17, ADAM7, ADD1, ADD3, ADH1B, ADH5, ADPGK, ADSS1, AFG3L2, AGK, AGMAT, AGPAT1, AGPAT3, AGPAT5, AGPS, AGRN, AGT, AGTR1, AGXT2, AHCY, AHNAK, AIF1L, AIFM1, AIMP2, AK2, AK3, AKR1A1, AKR1C3, AKR7A2, AKR7A3, ALAD, ALB, ALCAM, ALDH1A1, ALDH1B1, ALDH1L1, ALDH2, ALDH3A2, ALDH4A1, ALDH5A1, ALDH6A1, ALDH7A1, ALDH9A1, ALDOA, ALDOB, ALG1, ALG11, ALG12, ALG13, ALG14, ALG2, ALG3, ALG5, ALG6, ALOX12B, ALOX5AP, AMACR, AMBP, AMN, ANG, ANK1, ANK3, ANKRD11, ANKRD46, ANO10, ANO6, ANPEP, ANXA1, ANXA11, ANXA2, ANXA4, ANXA5, ANXA6, ANXA7, AOC3, AOX1, AP1B1, AP1G1, AP1M1, AP2A1, AP2A2, AP2B1, AP2M1, AP2S1, AP3B1, AP3D1, APC2, APCS, APEH, APMAP, APOA1, APOA4, APOC1, APOC3, APOD, APOE, APOF, APOH, APOO, APOOL, APP, APPL2, APRT, AQP1, AQP2, ARCN1, ARF3, ARF4, ARF6, ARFGEF2, ARG1, ARG2, ARHGAP1, ARHGAP35, ARHGDIA, ARL1, ARL15, ARL2, ARL6IP5, ARL6IP6, ARL8A, ARL8B, ARMC10, ARMCX1, ARMCX3, ARPC1B, ARPC2, ARPC3, ARPC4, ARPC5, ARPC5L, ARSD, ARSL, ASAH1, ASPH, ASPN, ASS1, ATAD1, ATAD3A, ATL2, ATL3, ATP11A, ATP11C, ATP13A1, ATP1A1, ATP1A2, ATP1B1, ATP1B2, ATP1B3, ATP2A2, ATP2A3, ATP2B1, ATP2B4, ATP2C1, ATP5F1A, ATP5F1B, ATP5F1C, ATP5F1D, ATP5ME, ATP5MF-PTCD1, ATP5MG, ATP5MJ, ATP5MK, ATP5PB, ATP5PD, ATP5PF, ATP5PO, ATP6AP1, ATP6AP2, ATP6V0A1, ATP6V0A4, ATP6V0C, ATP6V0D1, ATP6V1A, ATP6V1B1, ATP6V1B2, ATP6V1C1, ATP6V1D, ATP6V1E1, ATP6V1F, ATP6V1G1, ATP6V1H, ATPAF1, ATPAF2, AUH, AUP1, AZGP1, B2M, B3GAT3, B4GALNT4, B4GALT1, BAIAP2, BAK1, BANF1, BAX, BBOX1, BCAM, BCAP29, BCAP31, BCAT2, BCKDHB, BCKDK, BCL2, BCL2L1, BCL2L13, BCS1L, BDH1, BDH2, BET1, BGN, BHMT, BHMT2, BKGD, BLMH, BLVRB, BNIP3, BPHL, BPNT1, BPNT2, BRI3BP, BSG, BSND, BST1, BST2, BTN2A1, BTN3A3, C10orf67, C1QBP, C1QC, C1RL, C3, C4A, C4B, C5, C6, C7, C8B, C8G, C8orf82, C9, CA12, CA2, CA4, CAB39, CADM1, CALB1, CALCRL, CALD1, CALM2, CALML3, CALR, CALU, CAMP, CAND1, CANX, CAP1, CAPG, CAPN1, CAPN2, CAPN5, CAPNS1, CAPZA1, CAPZA2, CAPZB, CARS2, CASK, CASP14, CASR, CAT, CAV1, CAV2, CBR4, CCDC127, CCDC47, CCDC51, CCDC81, CCDC90B, CCT2, CCT3, CCT4, CCT5, CCT6A, CCT7, CCT8, CD109, CD14, CD151, CD200, CD34, CD44, CD46, CD47, CD59, CD63, CD68, CD74, CD81, CD82, CD9, CD93, CDC42, CDC50A, CDH1, CDH13, CDH16, CDH2, CDHR2, CDHR5, CDIPT, CDK5RAP3, CDS1, CDS2, CDSN, CEACAM1, CEMIP2, CEPT1, CERS2, CERS4, CERS6, CES2, CFAP20DC, CFAP69, CFHR1, CFI, CFL1, CGNL1, CHCHD3, CHCHD6, CHD5, CHDH, CHID1, CHMP2A, CHMP4B, CHMP4C, CHMP5, CHMP6, CHP1, CIB1, CISD1, CISD2, CKAP4, CKAP5, CKB, CKMT2, CLASP2, CLCC1, CLCN3, CLCN5, CLCNKB, CLDN10, CLDN19, CLDN4, CLDN5, CLDN7, CLDN8, CLEC11A, CLIC1, CLIC4, CLIC5, CLINT1, CLMN, CLPB, CLPP, CLPTM1, CLPTM1L, CLRN3, CLTA, CLTB, CLTC, CLTRN, CLU, CLYBL, CMBL, CNDP2, CNIH4, CNP, COA3, COASY, COL12A1, COL14A1, COL18A1, COL1A1, COL1A2, COL3A1, COL4A1, COL4A2, COL4A3, COL4A4, COL6A1, COL6A2, COL6A3, COMMD10, COMMD3, COMMD7, COMT, COMTD1, COPA, COPB1, COPB2, COPG1, COQ3, COQ5, COQ6, COQ7, COQ9, CORO2B, COTL1, COX11, COX14, COX15, COX17, COX20, COX4I1, COX5A, COX5B, COX6B1, COX6C, COX7A1, COX7A2, COX7A2L, COX7C, COXFA4, CPD, CPM, CPNE2, CPNE3, CPNE8, CPQ, CPT1A, CPT1B, CPT2, CPVL, CPZ, CR1, CRACD, CRAT, CRB2, CRELD1, CRIP2, CROCC, CROT, CRTAP, CRYL1, CRYM, CRYZ, CS, CSE1L, CSF2RB, CSNK1A1, CSNK2A1, CSPG4, CSTA, CSTB, CTBP1, CTDSP1, CTDSPL, CTNNA1, CTNNB1, CTNND1, CTSA, CTSB, CTSC, CTSD, CTSH, CTSS, CTSZ, CUBN, CUL1, CWH43, CXADR, CYB561D2, CYB5A, CYB5B, CYB5R1, CYB5R3, CYC1, CYCS, CYFIP1, CYP20A1, CYP27A1, CYP27B1, CYP4A11, CYP4F2, CYP4F3, CYP51A1, CYP7B1, CYSTM1, DAAM2, DAB2, DAD1, DAG1, DAO, DAP3, DARS1, DARS2, DBI, DBN1, DBT, DCAKD, DCD, DCN, DCXR, DDAH1, DDAH2, DDC, DDO, DDOST, DDRGK1, DDT, DDX1, DDX17, DDX18, DDX23, DDX39B, DDX3X, DDX5, DDX6, DECR1, DECR2, DEGS1, DEK, DERL1, DHCR7, DHODH, DHRS1, DHRS4, DHRS7, DHRS7B, DHRSX, DHTKD1, DHX15, DHX9, DIABLO, DLAT, DLD, DLG1, DLST, DMAC2L, DMBT1, DMGDH, DNAJA1, DNAJA3, DNAJB1, DNAJB11, DNAJB12, DNAJC1, DNAJC10, DNAJC11, DNAJC13, DNAJC19, DNAJC3, DNAJC5, DNM1L, DNM3, DNPEP, DOLK, DPAGT1, DPEP1, DPM1, DPM3, DPP4, DPP6, DPP7, DPY19L1, DPYS, DPYSL2, DSC1, DSG1, DSP, DSTN, DTNB, DUT, DYNC1H1, DYRK1A, DYSF, ECE1, ECH1, ECHDC1, ECHDC2, ECHDC3, ECHS1, ECI1, ECI2, ECM1, ECSIT, EEF1A1, EEF1B2, EEF1D, EEF1G, EEF2, EFEMP2, EFHD1, EFNB1, EFNB2, EFR3A, EFTUD2, EGF, EGFR, EHD1, EHD2, EHD3, EHD4, EHHADH, EI24, EIF2B5, EIF2S1, EIF2S2, EIF2S3, EIF3A, EIF3E, EIF4A1, EIF4A3, EIF4G1, EIF4G3, EIF4H, EIF5, EIF5A, EIF6, ELMOD2, ELOVL1, ELOVL5, EMC1, EMC10, EMC2, EMC3, EMC4, EMC6, EMC7, EMC8, EMCN, EMD, EMILIN1, EML4, EMP3, ENDOD1, ENG, ENO1, ENPEP, ENPP1, ENPP4, ENPP6, ENTPD1, ENTPD5, EPB41L1, EPB41L2, EPB41L3, EPB41L5, EPCAM, EPDR1, EPHX1, EPHX2, EPN1, EPN2, ERAP1, ERAP2, ERGIC1, ERGIC2, ERGIC3, ERH, ERLEC1, ERLIN1, ERLIN2, ERMP1, ERP29, ERP44, ESAM, ESD, ESYT1, ESYT2, ETFA, ETFB, ETFDH, ETHE1, EVA1B, EXOC3L2, EZR, F11R, F13A1, F9, FAAH, FABP1, FABP3, FABP5, FAF2, FAH, FAHD1, FAHD2A, FAM120A, FAM151A, FAM162A, FAM169A, FAM177A1, FARP1, FBL, FBLN1, FBN1, FBP1, FBXL20, FBXO9, FCGRT, FDFT1, FDXR, FECH, FERMT2, FGB, FGG, FH, FHIP2B, FHIT, FIS1, FITM2, FKBP11, FKBP2, FKBP4, FKBP8, FKBP9, FLG, FLG2, FLII, FLNA, FLNB, FLOT1, FLOT2, FMNL3, FMO1, FMO4, FMO5, FN1, FN3K, FNDC3A, FOLH1, FOLR1, FOXRED1, FRAS1, FREM2, FTCD, FTH1, FTL, FUCA1, FUNDC2, FUS, FXYD2, G6PC1, G6PC3, GAA, GABPA, GALE, GALK1, GALM, GALNT2, GALNT3, GANAB, GAPDH, GAR1, GAS2L2, GATM, GBA1, GBF1, GCA, GCDH, GCSH, GDA, GDE1, GDI1, GDI2, GDPD1, GDPD3, GFAP, GFM1, GGACT, GGCX, GGH, GGT1, GGT5, GHDC, GHITM, GIMAP1, GIPC1, GK3, GLB1, GLDC, GLG1, GLIPR2, GLO1, GLRX, GLRX3, GLRX5, GLS, GLS2, GLUD1, GLYAT, GLYATL1, GM2A, GNA11, GNA13, GNAI1, GNAI2, GNAI3, GNAQ, GNAS, GNB1, GNB2, GNB4, GNG12, GNG2, GNG7, GNPAT, GNPDA1, GNS, GOLGA7, GOLIM4, GOLM2, GOLT1B, GORASP2, GOSR1, GOSR2, GOT1, GOT2, GPAA1, GPATCH1, GPD1, GPD1L, GPD2, GPHRB, GPM6B, GPNMB, GPR157, GPRC5A, GPT, GPX1, GPX3, GPX4, GPX8, GRAMD4, GRB2, GRHPR, GSDMA, GSN, GSR, GSS, GSTA1, GSTK1, GSTM3, GSTM5, GSTO1, GSTP1, GSTT1, GSTZ1, GTF3C2, GUSB, H1-0, H1-10, H1-4, H1-5, H2AC20, H2AC21, H2AC25, H2AZ2, H2BC18, H6PD, HACL2, HADH, HADHA, HADHB, HAGH, HAO2, HARS2, HBA2, HBB, HCCS, HCFC2, HCN1, HCRTR1, HDGF, HDHD3, HEBP1, HELLS, HEXA, HEXB, HGD, HIBADH, HIBCH, HIGD2A, HINT2, HINT3, HIP1, HIP1R, HK1, HKDC1, HLA-A, HLA-B, HLA-C, HLA-DPA1, HLA-DPB1, HLA-DQA1, HLA-DQB1, HLA-DRA, HLA-DRB1, HLA-E, HLA-F, HM13, HMGB1, HMGCL, HMGCS2, HMOX1, HMOX2, HNMT, HNRNPA1, HNRNPA2B1, HNRNPA3, HNRNPAB, HNRNPC, HNRNPD, HNRNPF, HNRNPH1, HNRNPH2, HNRNPK, HNRNPL, HNRNPM, HNRNPR, HNRNPU, HOGA1, HP, HP1BP3, HPCAL1, HPD, HPRT1, HPX, HRAS, HRG, HRNR, HSD11B2, HSD17B10, HSD17B11, HSD17B12, HSD17B4, HSD17B7, HSD17B8, HSDL1, HSDL2, HSP90AA1, HSP90AB1, HSP90B1, HSPA12A, HSPA12B, HSPA13, HSPA1B, HSPA2, HSPA5, HSPA8, HSPA9, HSPB1, HSPD1, HSPE1, HSPG2, HSPH1, HTATIP2, HTRA2, HYOU1, IARS1, IARS2, IBA57, ICAM1, ICAM2, IDH1, IDH2, IDH3A, IDH3B, IDH3G, IER3IP1, IFITM1, IGF2R, IGFBP7, IGSF8, IKBIP, IL33R, IL6ST, ILDR2, ILF2, ILF3, ILK, ILKAP, IMMT, INPP5K, INSR, IPO5, IQGAP1, IQGAP2, IRGQ, ISCU, ISOC2, IST1, ISYNA1, ITFG1, ITGA1, ITGA2, ITGA3, ITGA5, ITGA6, ITGA7, ITGA8, ITGAV, ITGAX, ITGB1, ITGB2, ITGB3, ITGB4, ITGB5, ITIH4, ITIH5, ITM2B, ITPR1, ITPR2, ITPRIP, IVD, IYD, JAGN1, JAM2, JTB, JUP, KARS1, KCNA7, KCNIP4, KCNJ10, KCTD12, KDELR1, KDM8, KDSR, KHK, KIAA2013, KMO, KPLCE, KPNB1, KPRP, KRT1, KRT10, KRT13, KRT14, KRT16, KRT17, KRT18, KRT19, KRT2, KRT31, KRT4, KRT5, KRT6A, KRT6B, KRT7, KRT71, KRT77, KRT78, KRT8, KRT80, KRT86, KRT9, KRTCAP2, KTN1, L1CAM, L2HGDH, LACTB, LACTB2, LAMA5, LAMB1, LAMB2, LAMC1, LAMP1, LAMP2, LAMTOR1, LAMTOR2, LAMTOR3, LANCL1, LANCL2, LAP3, LARS2, LBP, LBR, LCLAT1, LCN1, LDAH, LDHA, LDHB, LDHD, LEMD2, LEMD3, LEPROT, LEPROTL1, LETM1, LETMD1, LGALS1, LGALS3, LGALS3BP, LGALS8, LGMN, LHFPL2, LIMS1, LIN7C, LIPA, LMAN1, LMAN2, LMAN2L, LMBR1, LMBRD1, LMF1, LMF2, LMNA, LMNB1, LMNB2, LNPEP, LONP1, LPCAT1, LPCAT2, LPCAT3, LPGAT1, LRBA, LRP1, LRP2, LRPAP1, LRPPRC, LRRC32, LRRC59, LRRC8A, LSR, LSS, LTA4H, LTC4S, LTF, LUC7L3, LUM, LYPLA1, LYPLAL1, LYRM4, LYZ, M6PR, MACROD1, MACROH2A1, MACROH2A2, MAGOH, MAGT1, MAL2, MAN1A1, MAN1A2, MAN2A1, MANF, MAOA, MAOB, MAP1A, MAP4K3, MAPK1, MAPK3, MARCHF2, MARCHF5, MAT2A, MATR3, MBLAC2, MBOAT2, MBOAT7, MCAM, MCAT, MCCC1, MCCC2, MCFD2, MCU, MDH1, MDH2, ME2, ME3, MECR, MERTK, MEST, MFAP4, MFGE8, MFN1, MFN2, MFSD6, MGAM, MGAT1, MGLL, MGST1, MGST2, MGST3, MIA2, MIA3, MICOS10, MICOS13, MIF, MIMS1, MIMS2, MKI67, MKKS, MLEC, MLYCD, MMAA, MME, MMUT, MOCS1, MOGS, MON2, MPC1, MPC2, MPDU1, MPPE1, MPST, MPV17, MPZL2, MRC1, MRC2, MRPL1, MRPL11, MRPL13, MRPL17, MRPL37, MRPL38, MRPL39, MRPL4, MRPL44, MRPL45, MRPL46, MRPL48, MRPL49, MRPL53, MRPL9, MRPS16, MRPS17, MRPS22, MRPS23, MRPS24, MRPS25, MRPS27, MRPS28, MRPS31, MRPS34, MRPS35, MRPS6, MRPS9, MSMO1, MSN, MSRA, MT-ATP6, MT-ATP8, MT-CO1, MT-CO2, MT-CO3, MT-CYB, MT-ND1, MT-ND2, MT-ND3, MT-ND4, MT-ND5, MT-ND6, MTARC2, MTCH1, MTCH2, MTDH, MTFP1, MTHFD1, MTOR, MTTP, MTX1, MTX2, MTX3, MUC1, MUL1, MVP, MYADM, MYBBP1A, MYH10, MYH11, MYH14, MYH9, MYL6, MYL9, MYO18A, MYO1B, MYO1C, MYO1D, MYO1E, MYO5B, MYO6, MYOF, NAA30, NAAA, NAALADL2, NACA, NAGA, NAGK, NAPA, NAPG, NAPSA, NARS1, NARS2, NAT8, NBAS, NCALD, NCCRP1, NCEH1, NCKAP1, NCLN, NCSTN, NDRG1, NDRG2, NDRG3, NDUFA10, NDUFA11, NDUFA12, NDUFA13, NDUFA2, NDUFA3, NDUFA5, NDUFA6, NDUFA7, NDUFA8, NDUFA9, NDUFAB1, NDUFAF2, NDUFAF3, NDUFAF4, NDUFAF6, NDUFB1, NDUFB10, NDUFB11, NDUFB3, NDUFB4, NDUFB5, NDUFB6, NDUFB7, NDUFB8, NDUFB9, NDUFS1, NDUFS2, NDUFS3, NDUFS4, NDUFS5, NDUFS6, NDUFS7, NDUFS8, NDUFV1, NDUFV2, NDUFV3, NENF, NES, NFASC, NFATC3, NFIC, NFKB1, NFS1, NFU1, NGFR, NHERF1, NHERF2, NIBAN2, NIBAN3, NID1, NID2, NIF3L1, NIPA1, NIPSNAP1, NIPSNAP3A, NIT1, NIT2, NLRP5, NLRX1, NME1-NME2, NME3, NNT, NOC2L, NOMO1, NONO, NOP56, NOP58, NPAS3, NPC1, NPC2, NPEPPS, NPHS1, NPHS2, NPM1, NPNT, NPR1, NPTN, NQO2, NRM, NRP1, NSDHL, NSF, NT5DC2, NTN3, NUCB1, NUCB2, NUDT16L1, NUDT21, NUP107, NUP133, NUP155, NUP160, NUP188, NUP205, NUP210, NUP35, NUP54, NUP93, OAT, OCIAD1, OCIAD2, OGDH, OGDHL, OGFOD3, OLFML1, OMA1, OPA1, OPA3, ORM1, OSBP, OSBP2, OSBPL8, OSTC, OXCT1, OXSM, OXSR1, P4HA1, P4HB, PA2G4, PACSIN2, PAFAH2, PAH, PALS1, PAM16, PARK7, PARL, PARP1, PARS2, PARVA, PBLD, PBXIP1, PC, PCBP1, PCBP3, PCCA, PCCB, PCK1, PCK2, PCMT1, PCYOX1, PCYOX1L, PCYT1A, PDCD6, PDCD6IP, PDGFRB, PDHA1, PDHB, PDHX, PDIA3, PDIA4, PDIA5, PDIA6, PDK2, PDLIM1, PDLIM2, PDLIM5, PDLIM7, PDP1, PDPR, PDZK1, PDZK1IP1, PEBP1, PECAM1, PECR, PEF1, PELP1, PEMT, PEPD, PERP, PEX11G, PEX14, PEX3, PFKL, PFKM, PFN1, PGAM5, PGAP1, PGD, PGK1, PGM1, PGM2, PGRMC1, PGRMC2, PHB1, PHB2, PHGDH, PI4K2A, PICALM, PIEZO1, PIGK, PIGQ, PIGR, PIGS, PIGT, PIGU, PIP, PIP4K2A, PIPOX, PISD, PITRM1, PKD2, PKLR, PKM, PKP1, PKP4, PLA2R1, PLBD1, PLCD1, PLCG2, PLD3, PLEC, PLEKHA6, PLGRKT, PLIN3, PLLP, PLOD1, PLOD3, PLP2, PLS1, PLS3, PLSCR1, PLSCR3, PLVAP, PLXNB2, PML, PMPCA, PMPCB, PNP, PNPLA4, PNPLA6, PNPLA8, PNPO, PNPT1, PODXL, POFUT1, POGLUT1, POGLUT3, POLDIP2, POLG2, POLR1C, POLR2A, POLR2B, POLR2E, POLR2G, POLR2I, PON2, POR, POSTN, PPA2, PPFIBP2, PPIA, PPIB, PPIF, PPIP5K1, PPP1CA, PPP1CB, PPP2CA, PPP2R1A, PPP2R2A, PPT1, PRAF2, PRCP, PRDX1, PRDX2, PRDX3, PRDX4, PRDX5, PRDX6, PREB, PRELP, PRG4, PRKAA1, PRKAR2A, PRKCA, PRKCSH, PRKDC, PRNP, PROCR, PRODH, PRODH2, PROM2, PRPF19, PRPF40A, PRPF6, PRPF8, PRR12, PRRC1, PRSS3, PRTN3, PRXL2A, PSAP, PSAT1, PSMA1, PSMA2, PSMA3, PSMA4, PSMA5, PSMA6, PSMA7, PSMB1, PSMB2, PSMB3, PSMB4, PSMB5, PSMB6, PSMC3, PSMC6, PSMD1, PSMD12, PSMD13, PSMD2, PSMD3, PSMD6, PSME1, PSME2, PSME3, PSPC1, PTBP1, PTCD3, PTDSS1, PTDSS2, PTER, PTGES2, PTGES3, PTGFRN, PTGIS, PTGR1, PTGR3, PTGS1, PTPMT1, PTPRD, PTPRF, PTPRJ, PTRH2, PURA, PVR, PXMP2, PXMP4, PYGB, QDPR, QPRT, QSOX2, RAB10, RAB11B, RAB12, RAB14, RAB18, RAB1A, RAB1B, RAB21, RAB22A, RAB24, RAB27A, RAB2A, RAB33B, RAB35, RAB4A, RAB5A, RAB5B, RAB5C, RAB6A, RAB7A, RAB8A, RAB8B, RABL3, RAC1, RACK1, RAD21, RALA, RALB, RAN, RAP1A, RAP1B, RAP2B, RARS1, RARS2, RBKS, RBM12B, RBM8A, RBMX, RBP4, RBP5, RCAN3, RCC1, RCN1, RCN2, RDH11, RDH13, RDH14, RDX, REEP5, REEP6, REG1A, RER1, RETSAT, RHBDD2, RHCG, RHOA, RHOB, RHOC, RHOG, RHOT1, RHOT2, RINT1, RMND1, RNASE6, RNASET2, RNF17, RNF170, RNH1, RNPS1, ROMO1, RPL10A, RPL11, RPL12, RPL13, RPL14, RPL15, RPL17, RPL18, RPL18A, RPL22, RPL24, RPL27, RPL27A, RPL3, RPL30, RPL4, RPL5, RPL7, RPL9, RPLP0, RPLP2, RPN1, RPN2, RPS10, RPS11, RPS12, RPS13, RPS18, RPS19, RPS2, RPS24, RPS27A, RPS3, RPS3A, RPS4X, RPS5, RPS6, RPS6KL1, RPS7, RPS9, RPSA, RRAS, RRAS2, RRBP1, RRP1, RSL1D1, RSU1, RTN3, RTN4, RUSF1, RUVBL1, RUVBL2, S100A10, S100A11, S100A14, S100A16, S100A6, S100A7, S100A8, S100A9, SAA1, SACM1L, SAFB, SAMM50, SAR1A, SARDH, SARS2, SAT2, SCAMP1, SCAMP2, SCAMP3, SCAMP4, SCARB2, SCCPDH, SCD5, SCFD1, SCIN, SCO1, SCP2, SCPEP1, SCRIB, SDC2, SDCBP, SDF4, SDHA, SDHB, SDHC, SDR39U1, SEC11A, SEC11C, SEC13, SEC22B, SEC23A, SEC23IP, SEC24C, SEC61A1, SEC61B, SEC61G, SEC62, SEC63, SEL1L, SELENBP1, SELENOF, SEPSECS, SEPTIN11, SEPTIN2, SEPTIN7, SERINC1, SERPINA1, SERPINA3, SERPINA5, SERPINB1, SERPINB12, SERPINB3, SERPINB6, SERPINC1, SERPINE2, SERPING1, SERPINH1, SET, SEZ6L2, SF3A1, SF3B1, SF3B3, SFPQ, SFXN1, SFXN2, SFXN3, SFXN4, SFXN5, SGPL1, SH3BGRL2, SH3BGRL3, SHMT1, SHMT2, SIAE, SIGIRR, SIGMAR1, SIL1, SIRT3, SKP1, SLC12A1, SLC12A3, SLC12A4, SLC12A7, SLC13A2, SLC13A3, SLC16A14, SLC16A3, SLC16A4, SLC16A7, SLC17A3, SLC17A5, SLC1A5, SLC22A11, SLC22A12, SLC22A13, SLC22A2, SLC22A4, SLC22A5, SLC22A6, SLC22A8, SLC23A1, SLC25A1, SLC25A10, SLC25A11, SLC25A12, SLC25A13, SLC25A15, SLC25A20, SLC25A22, SLC25A24, SLC25A29, SLC25A3, SLC25A35, SLC25A4, SLC25A40, SLC25A42, SLC25A44, SLC25A46, SLC25A5, SLC25A52, SLC25A6, SLC26A1, SLC27A1, SLC27A2, SLC27A3, SLC27A4, SLC29A1, SLC2A1, SLC2A2, SLC2A5, SLC2A9, SLC30A5, SLC30A7, SLC30A9, SLC33A1, SLC35A4, SLC35B1, SLC35B2, SLC35D1, SLC36A2, SLC37A4, SLC39A14, SLC3A1, SLC3A2, SLC41A3, SLC43A2, SLC44A1, SLC44A2, SLC4A1, SLC4A4, SLC5A1, SLC5A10, SLC5A12, SLC5A2, SLC5A3, SLC5A8, SLC66A3, SLC67A1, SLC6A13, SLC6A19, SLC6A6, SLC75A1, SLC7A7, SLC7A8, SLC8A1, SLC9A6, SLCO2A1, SLCO4C1, SLIRP, SLIT1, SLMAP, SMC1A, SMC3, SMIM1, SMIM12, SMPD1, SMPD4, SMU1, SNAP23, SNAP29, SND1, SNRNP200, SNRPA, SNRPA1, SNRPB, SNRPD2, SNRPD3, SNRPE, SNRPG, SNTB2, SNX2, SNX5, SNX8, SNX9, SOAT1, SOD1, SOD2, SOD3, SORCS2, SORD, SORL1, SORT1, SPARC, SPCS1, SPCS2, SPCS3, SPG7, SPINT2, SPPL2A, SPR, SPRR1B, SPRR2D, SPRYD4, SPTAN1, SPTBN1, SPTBN2, SPTLC1, SPTLC2, SRBD1, SRI, SRP14, SRPRB, SRSF1, SRSF10, SRSF3, SRSF6, SRSF7, SRSF9, SSBP1, SSR1, SSR3, SSR4, ST13, ST14, ST6GAL1, STAT1, STEAP4, STIM1, STING1, STOM, STOML2, STRA6, STS, STT3A, STT3B, STUB1, STX12, STX16, STX18, STX3, STX4, STX5, STX7, STX8, STXBP2, STXBP3, SUB1, SUCLA2, SUCLG1, SUCLG2, SULT1C2, SUMF1, SUMF2, SUN1, SUN2, SUOX, SUPT16H, SURF1, SURF4, SUSD2, SYCP1, SYN2, SYNE1, SYNE2, SYNGR1, SYNGR2, SYNJ2BP, SYPL1, SYVN1, TACO1, TACSTD2, TADA2B, TAGLN, TAGLN2, TALDO1, TAP1, TAPBP, TAPT1, TBC1D17, TBC1D8B, TBL2, TBXAS1, TCP1, TECR, TEFM, TEKT2, TEX264, TF, TFAM, TFB2M, TFRC, TGFB1I1, TGFBI, TGFBR2, TGM1, TGM2, TGM3, TGOLN2, THEM4, THEM6, THNSL1, THOC2, THRAP3, THY1, TIMM13, TIMM17B, TIMM21, TIMM22, TIMM23, TIMM44, TIMM50, TIMM9, TIMMDC1, TIMP3, TINAG, TINAGL1, TJP1, TKT, TLN1, TLR3, TM7SF2, TM9SF1, TM9SF2, TM9SF3, TM9SF4, TMBIM6, TMC1, TMCC3, TMCO1, TMED1, TMED10, TMED2, TMED4, TMED5, TMED9, TMEM109, TMEM11, TMEM120A, TMEM126A, TMEM143, TMEM147, TMEM14C, TMEM160, TMEM165, TMEM167A, TMEM176A, TMEM176B, TMEM177, TMEM192, TMEM201, TMEM205, TMEM209, TMEM214, TMEM222, TMEM245, TMEM258, TMEM33, TMEM38B, TMEM41A, TMEM43, TMEM50A, TMEM63A, TMEM65, TMEM70, TMEM87A, TMEM87B, TMEM9, TMEM97, TMEM9B, TMLHE, TMOD3, TMPO, TMT1A, TMT1B, TMTC3, TMX1, TMX2, TMX3, TMX4, TNC, TNPO1, TNXB, TOE1, TOLLIP, TOMM20, TOMM22, TOMM40, TOP1, TOR1A, TOR1AIP1, TOR1B, TP53I11, TPBG, TPCN1, TPD52L2, TPI1, TPM1, TPM2, TPM3, TPM4, TPP1, TPT1, TRA2A, TRA2B, TRAM1, TRAP1, TREM1, TRIM28, TRIM69, TRMT10C, TRMT61B, TRPM4, TSFM, TSPAN1, TSPAN14, TSPAN31, TSPAN33, TSPAN4, TSPAN5, TSPAN6, TSPAN7, TSPAN8, TSPAN9, TSPO, TST, TTC19, TTC38, TTR, TUBA1A, TUBA1C, TUBA4A, TUBAL3, TUBB, TUBB2A, TUBB3, TUBB4A, TUBB4B, TUFM, TXLNA, TXN, TXNDC12, TXNDC17, TXNRD2, UBA1, UBE2D3, UBE2N, UBE2V2, UBXN4, UCHL1, UFL1, UFSP2, UGDH, UGGT1, UGP2, UGT1A6, UGT1A9, UGT2A3, UGT2B7, UGT3A1, UGT8, UMOD, UMPS, UNC93B1, UPRT, UQCC5, UQCR10, UQCR11, UQCRB, UQCRC1, UQCRC2, UQCRFS1, UQCRH, UQCRQ, USE1, USP9X, UTP15, UTRN, UXS1, VAC14, VAMP2, VAMP3, VAMP5, VAMP7, VAMP8, VANGL1, VAPA, VAPB, VAT1, VCAM1, VCL, VCP, VDAC1, VDAC2, VDAC3, VIL1, VIM, VKORC1L1, VMA21, VMP1, VPS26B, VPS26C, VPS35, VPS35L, VPS4B, VTI1B, VTN, VWA8, WARS1, WDFY1, WDR1, WFS1, WLS, XPC, XPNPEP2, XPO1, XRCC5, XRCC6, YARS2, YBX1, YBX2, YES1, YIF1A, YIF1B, YIPF3, YIPF5, YIPF6, YKT6, YWHAB, YWHAE, YWHAG, YWHAH, YWHAQ, YWHAZ, ZDHHC3, ZDHHC6, ZG16B, ZMPSTE24, ZNG1A, ZW10, ZZEF1
Column: elife-73486-supp6.xlsx-TI_cellular_fraction_all-Gene

Paper: PMC8849328 (part 1 of 2)
